Paper: PMC4082627 (part 1 of 3)
Source: Rummagene, which extracts columns of genes from supplementary tables. Genes are given as human symbols even where the study used another organism, and not in the table's order.

Column: 12864_2014_6197_MOESM8_ESM.xlsx-ZNF217_ER-Nearest_Ensembl
Caption: by ZNF217 and each factor or groups of factors are listed in Additional file **8**  Additional file 8: Table S4: 4-way Venn Diagram Gene Overlap for multiple TF binding. sites. Excel file contains multiple worksheets listing the ZNF217, ERα, FOXA1 and GATA3-associated genes and co-bound genes for TF combinations. (XLSX 13 MB)
Genes (596): FAM53B WWC1 FCN1 HSPG2 STPG4 OPTC HS6ST1 ATP5PO PALLD CSRP1 GBA1 C1orf56 NDUFB6 PADI3 ANPEP MRPS10 OXT SYK EVX1 MAFB CLPB SULT2B1 IER3 GSN CYP1B1 SSUH2 CALML3 CCDC12 GLI3 LCAT MED13L S100G SLC7A5 FSTL5 PPARGC1B P2RY2 TDRD5 SLC38A4 ROBO1 SPATC1L AMZ1 AP4E1 TPRN TGIF1 ZNF703 FOSL2 MSH6 PLXNA4 OXR1 NDRG1 PERP PRKCH MDFI SOX1 CXXC5 ZFAND3 CLCF1 DGKZ MSI2 CDC73 MARCHF10 LGALS2 SMPD3 BCAM CYTH2 TP53TG5 ETNK2 MYBPC3 RFTN1 B3GNT6 THSD4 BCAR1 ARMH4 MAD1L1 MAP3K3 IL38 QKI DOCK6 TMEM184A SOX9 ZAR1L ZNF618 RASEF SIL1 HES5 RHOBTB3 CRABP2 ADIRF BMPR1A ETS2 EHD4 SYBU VAV3 N4BP3 CISH TLCD5 PPP1R12B SHH ID2 CA2 SDC1 RBBP8NL AGAP2 BFSP2 GSTA3 JARID2 CBFA2T3 NAB1 PDE6B MIDEAS CALCOCO1 CD58 SEMA3A TSPAN15 GNAL PARP12 SPATA7 TSNARE1 PIGC ZFAND2A IL21R TCEA2 FLVCR2 PRKAG2 ZNF609 THEM5 LTA4H RHOD LETMD1 TENT4A KLC1 SIPA1L3 RHOB CYP26B1 AKAP1 NBAS DYRK1A VWF CBX4 HACE1 RARS2 ACSBG1 MED12L PRDM1 INO80C FXYD4 INPP5A KRT7 PDE5A FBXL16 UBALD2 WNK2 HSDL2 DNAJB6 GPSM1 LRRN1 KAT2B METAP1D PTPRJ NSG2 ITGA6 GPER1 PTDSS1 NKAIN1 SIX3 IER5 RTL9 HDAC11 ATP6AP2 PMM2 C4orf51 TMEM9 B4GALT1 TNIK CASZ1 TFF1 TOMM40 KRT80 PTGR1 SLC25A10 AFAP1L2 TRAPPC9 MYL12B IER2 TSPAN1 FGFR2 CYP4F8 SOX13 SPIDR ARHGEF10L PAK4 PLCD3 ABCC1 PNPLA7 UFSP1 KLF10 GSG1 PXN ENC1 LFNG MIGA2 USP3 ARSD GTPBP4 SOD3 S100A16 C20orf144 LDLRAD4 KLHL30 CTSB LGALS9 LRRC74A HGD SLC38A1 ITGB2 SPTBN2 COPS8 ASAP2 SLC25A45 BRINP3 SDC4 TUBA1A DLC1 ZBTB40 VXN MID1 FAM110A ZNF462 HS1BP3 COL2A1 DNASE1L1 DMRT2 ESRP1 ATP2C2 C11orf86 CCL17 NCS1 ZDHHC7 LRRC18 DDIT4 HDLBP SKOR1 OVOL2 HRH3 HILPDA RRAS LMNB1 ZNRF1 LITAF SPRY4 TPRG1 FGF19 E4F1 FASLG RALGDS ARTN BLVRA PGPEP1L DCLK1 MTHFD2 CD101 CAPN5 CIPC MAFK C6orf132 KRT78 TP73 CNST SIK3 SOX5 CAMK2G TP53INP1 ASB13 COL18A1 CDHR3 ANXA2 BARX2 NKPD1 BMPER NRIP1 IL17C NECAB1 CPEB3 NT5DC3 BIN1 MID1IP1 NFIA EPHA3 LTBP3 MOB3C ATXN7L1 SMARCD2 FRK PIK3R1 LMX1B ZBTB7C UBE2E2 BCL6 TSC22D3 SIAH2 DISP3 KITLG MAP3K8 FBP1 SNTB1 SHISA2 ABHD17C VASP MMP16 TBXAS1 RANBP9 TRAF3IP2 CMIP BHLHE40 TXNDC11 MYRF PRLR TSPAN2 LRSAM1 SMAD3 ABCC3 LPIN1 KEAP1 GNG13 LGALS3 VPS26C ASAP3 MICOS10 LDLRAD2 EHBP1 POC1A CAP2 CHCHD6 CCNJL OVOL1 CASQ2 GSK3B CGN ARSG MLPH DUSP5 UNKL NAV2 CD55 PPP5C RERG CCR1 VEGFA STON2 ZFHX3 SCNN1G NCCRP1 REEP3 VASN DAPL1 XTBD1 NAT10 KLK6 HMG20A PTGIS SLC9A2 RTL6 DNAJB12 ATP8B2 SCUBE3 PRSS23 FAM174B LMX1A SCNN1A RPL37A SPC24 PTPRE CD180 GIP SYT12 GATA5 SACK1A PGLYRP3 PLXNA1 HK2 DOK7 RAB3GAP1 FADS1 STRA6 XXYLT1 UCK1 CEMIP2 SARDH TIMCC MESP2 REG4 ABCA1 EPHA6 VPS13C H4C8 DAGLA ATOH8 CTNND1 TP63 PITX1 TRPV6 BTD TPCN1 ANKRD55 JPT2 NAALADL2 ZBTB38 SLC25A51 NTAQ1 FAM9C TM4SF19 EPAS1 CPNE4 EMILIN3 BOLA1 SUSD3 AFF3 TES PARP4 IRF4 CRYAA ELF1 GNA12 SEMA3B SLC28A1 TGFBR2 WWP1 ALDH1L1 S1PR3 CACNG1 CDH1 TGM2 GCK ATXN7L3B NRP2 GPR132 TNP1 SLC1A2 KCNK9 UNC5A SLC7A8 MARK2 LDHD FOXP4 GNA14 SORBS2 CACNG4 PLEKHA7 RASSF3 TPSD1 MAL FOXS1 SYPL1 TMSB4X CCDC70 SLC25A33 LTBP1 URAD TLE1 TSC22D2 B3GNT5 ABCA3 GPR22 ZBTB7B SERP2 NRSN1 CAPN1 LRATD2 STKLD1 FUT1 PTMA GARIN2 IRF2BPL KALRN VWA1 STPG2 SHISA4 ANKRD39 CCDC85C CCDC34 PIP4K2A HK1 PTK6 PPP1R3D ANKRD29 SLC6A19 CRIP2 BRINP2 CFAP300 KCNN4 ARID3B SETDB1 TBC1D1 PITPNM1 GDPD3 HES1 LRRC26 ADAP1 CDH22 LMOD2 MTMR12 PKP1 SLC45A3 ESYT2 PLEC LRFN2 PIEZO2 FANK1 TSPYL5 FOXL1 CDC42BPB TENT5C APBB2 MOCS1 CIB1 AIF1L RAB26 SDK2 PLPP1 PPCDC TMEM26 OTOS CCDC185 MACF1 FAM131C EDN2 TBX6 STK24 LURAP1L GSE1 HSPB1 S100P SPRED2 CLDN4 ELAPOR1 RAB3B MRPS24 ARID5A EEIG1 VAV2 TOB1 OPA3 ATP5MJ SPNS2 POLE2 MAF GCLC SYT8 LMNA TFAP2C DEGS2 RHOF UBIAD1 FBLN2 TMEM252 SELENON MYEOV PXDC1 GUSB ARHGAP10 FBRSL1 PRSS55 S100A2 GPR157 GLIS2 GADD45G KLF5 GNAT1 FAM178B EPB41L1 ATXN1 PPM1J TRPC7 KAZN OPN1LW ULK1 XRCC3 ASTN2 RAPGEF1 CITED4 SLC19A2 RARRES1 TNS1 GRHL2 DMPK PKM SDK1 MACROD1 KAT6B ABHD16B ZSWIM6 SOX8 ODF1 WNT4 ABTB2 MOCS3

Column: 12864_2014_6197_MOESM8_ESM.xlsx-ZNF217_ER-Gene_Name
Genes (604): POLE2 TCEA2 SYK TMEM252 SDC1 KLF5 FAM131C CFAP300 SPTBN2 NTAQ1 ABCA3 BFSP2 ITGA6 LRRC18 EHD4 NBAS MMP16 ETNK2 GNA12 MYL12B PRSS55 RPL37A KRT80 CNST ATOH8 GSG1 TM4SF19 SLC25A10 TRPC7 TRPV6 IL38 OVOL2 WWC1 CALML3 SMIM35 IL21R PMM2 TSPAN1 LRRC26 TGFBR2 SNTB1 SIL1 SELENON TPRN HK2 GPIHBP1 DNASE1L1 MICOS10 LURAP1L COL2A1 TES ELF1 DOCK6 KAT6B GPSM1 MSH6 NFIA C14orf132 GADD45G ABHD16B FAM9C RARRES1 ASTN2 USP3 MACF1 TSPYL5 SLC7A5 PXDC1 RTL6 OXR1 NRIP1 SPC24 TNS1 C4orf51 RARS2 SPNS2 MDFI CIPC RALGDS HES1 NCCRP1 FOXS1 FBXL16 SLC25A45 MAF ANXA2 CISH EPAS1 BRINP3 COL18A1 PLEC SPRED2 METAP1D CAPN5 RASEF AIF1L PLXNA1 CCR1 LTA4H PADI3 PIGC HSPB1 ARHGAP10 TIMCC SIK3 ATP8B2 NAT10 C16orf95 STKLD1 AFAP1L2 PTPRE WNK2 TSPAN2 BCAR1 CACNG4 MED12L SULT2B1 TOMM40 RBBP8NL KALRN FBLN2 BCL6 DGKZ SEMA3B IL17C VWF CPNE4 PAK4 MAFK TPRG1 FAM174B EPHA3 B4GALT1 MID1 FADS1 KEAP1 CLCF1 C6orf132 HRH3 ID2 PKM PDE6B SIAH2 AGAP2 GPR157 STRA6 CCDC70 KLF10 SLC38A4 AFF3 GRHL2 SLC19A2 MOCS1 FGFR2 SDK1 CTSB LRFN2 MIDEAS INPP5A MYBPC3 TFF1 KAT2B ZFAND2A EPHA6 ITGB2 TNP1 ZNF609 MARK2 UBALD2 CDC42BPB BMPR1A SOX1 TP53TG5 FOXP4 PLXNA4 PIP4K2A ATP5MJ KIZ VPS13C CDHR3 PGLYRP3 ARHGEF10L BHLHE40 RHOD ASB13 CBX4 EHBP1 SMPD3 TNIK S1PR3 IER2 ESYT2 ETS2 NKPD1 TXNDC11 FAM110A MAP3K8 ATP2C2 TMSB4X BARX2 WWP1 SCNN1G SCNN1A ATXN1 NAALADL2 RFTN1 TENT4A IRF4 KRT78 ABHD17C HS6ST1 SHISA4 UFSP1 LGALS9 DISP3 HGD MARCKS ZNF462 DUSP5 PTGR1 TBX6 GPR22 GSTA3 OXT VEGFA XXYLT1 NSG2 LFNG EEIG1 PXN MAP3K3 RHOF XTBD1 TGM2 ARMH4 LITAF PKP1 LRATD2 ATP6AP2 NDRG1 HSDL2 SYPL1 GNG13 CACNG1 GLIS2 RAPGEF1 ZNF618 PLCD3 FASLG PITX1 CGN PTDSS1 HDLBP RERG ODF1 TP53INP1 GDPD3 BTD ZFHX3 VAV2 ELAPOR1 CCDC34 SOD3 CPEB3 ANKRD39 GNAT1 SSUH2 CMIP FOSL2 TSC22D3 CITED4 DMPK S100P PRDM1 BIN1 KAZN DMRT2 PIK3R1 TSC22D2 SHH CEMIP2 ANKRD55 H4C8 ARSG DAPL1 DOK7 LMX1B ATXN7L1 CLDN4 QKI S100A2 LMNB1 CYTH2 BCAM BMPER FAM53B CASZ1 SIX3 ZNRF1 CDH22 PTK6 SMAD3 ARID5A KRT7 RHOBTB3 RAB26 CD180 OPN1LW NRSN1 SOX8 TUBA1A CD55 LMX1A CRYAA NDUFB6 KITLG PTMA OPA3 HMG20A GSK3B TDRD5 NAV2 PPP1R3D AMZ1 TGIF1 APBB2 CYP4F8 PNPLA7 VWA1 B3GNT6 BLVRA PARP12 TLCD5 FBP1 FBRSL1 STON2 DLC1 SLC45A3 ALDH1L1 ABCC1 PARP4 SOX13 PGPEP1L ARID3B ZBTB7C CCL17 TBC1D1 PDE5A CYP26B1 PITPNM1 RRAS ADIRF ARSD HSPG2 THEM5 ENC1 OTOS RHOB KLC1 LETMD1 ABCC3 STPG4 CLPB ABTB2 SOX5 PPP1R12B ESRP1 PTPRJ TFAP2C TRAPPC9 MLPH LDLRAD4 ZSWIM6 MACROD1 SETDB1 HDAC11 SLC25A51 VASN SLC7A8 CSRP1 CYP1B1 MOCS3 SERP2 CAPN1 ZFAND3 DNAJB12 CDC73 ZDHHC7 DNAJB6 EPB41L1 TLE1 LRRN1 PPP5C MAFB MIGA2 COPS8 GUSB SLC6A19 MAL SEMA3A EMILIN3 WNT4 AKAP1 LCAT TMEM26 TBXAS1 PIEZO2 GTPBP4 LRSAM1 E4F1 DYRK1A ZBTB38 UNC5A CALCOCO1 FRK MYO18A MOB3C KCNK9 ARTN RECQL4 CXXC5 TMEM9 THSD4 PPM1J URAD CCDC85C SLC38A1 GSE1 BRINP2 XRCC3 UCK1 CBFA2T3 INO80C EVX1 VPS26C CD101 ZAR1L SLC9A2 ATP5PO TRAF3IP2 ADAP1 SOX9 ACSBG1 ROBO1 SDC4 N4BP3 MTHFD2 C11orf86 SYT12 GPER1 ABCA1 LRRC74A PTGIS PRKCH TSPAN15 CD58 SORBS2 CYFIP1 TOB1 TENT5C NKAIN1 SDK2 TP73 CRABP2 CIB1 NT5DC3 SPATC1L SPRY4 SPIDR MAD1L1 GCK RTL9 POC1A DAGLA CA2 TPCN1 LGALS2 HILPDA PERP SLC25A33 GARIN2 FXYD4 MED13L MYEOV SLC1A2 VXN FCN1 SARDH LMOD2 KCNN4 ZBTB40 SMARCD2 CCDC12 OVOL1 VAV3 C20orf144 HES5 FGF19 CAMK2G ULK1 PALLD P2RY2 RANBP9 CRIP2 LMNA KCNJ18 UNKL PPCDC TSNARE1 MYRF SIPA1L3 EDN2 SHISA2 REG4 LTBP1 REEP3 MRPS24 CASQ2 IER3 RAB3GAP1 SUSD3 LPIN1 BOLA1 CCNJL FUT1 SYBU SPATA7 NRP2 GIP TMEM184A HK1 MESP2 S100G MTMR12 DDIT4 PLEKHA7 CDH1 SYT8 MSI2 SKOR1 ANKRD29 RASSF3 HS1BP3 GLI3 ANPEP S100A16 GBA1 LDHD MRPS10 FSTL5 B3GNT5 C1orf56 NECAB1 SACK1A TPSD1 ASAP2 TP63 ASAP3 OPTC SLC28A1 GCLC GNA14 UBE2E2 IRF2BPL GNAL LGALS3 UBIAD1 DCLK1 FAM178B STPG2 GSN RAB3B GPR132 NAB1 KLK6 PRLR PPARGC1B SCUBE3 STK24 LDLRAD2 HACE1 PRSS23 DEGS2 PRKAG2 LTBP3 IER5 CAP2 FANK1 MID1IP1 KLHL30 FLVCR2 FOXL1 PLPP1 VASP CCDC185 CHCHD6 AP4E1 ZNF703 JARID2 ZBTB7B ATXN7L3B CTNND1 GATA5 NCS1

Column: 12864_2014_6197_MOESM8_ESM.xlsx-FoxA1_ER-Nearest_Ensembl
Genes (1622): RTN1 CDH2 SMOX CAMK1G MYO5C FREM1 CLDN2 TMPRSS15 ADRA2C ABCG2 TMEM11 SORCS2 CPNE2 AMOTL2 CAMTA1 AHR CACNA2D3 CHST8 KCNF1 SIPA1L3 C1orf159 SRSF5 ZMYND8 TBC1D10A UGDH MBTPS1 MUC5B SDC1 RAP1GAP SERPINF1 TMEM108 FASLG PTEN SLC43A2 UNG RBL2 MYO18B RPS6KA6 KCNMA1 TFPI2 TMEM161B PHKB TAT MGAT4C ASCC2 SPSB1 REPS2 TBKBP1 MAL CNGA3 EMC2 SGMS1 RETREG3 MYH9 RBM47 ALCAM USP32 HK3 EDC4 ANXA9 ELAVL3 PRELID2 ICE1 PPP6R2 NFATC1 PGAP2 HAO2 INAVA ARRDC3 PYM1 MBNL2 JADE1 RREB1 SEMA5B FOXA1 GATA3 SPINT4 KCNH7 LINGO1 RAB38 FBXO38 PRH1 C11orf91 CDH18 TRAPPC9 ELOVL3 ATP2A3 GRAMD2A TNS3 SMYD2 NR1D1 CBLB KCNJ11 PPIF CD180 RGCC HSF1 ERRFI1 MPRIP PXDC1 KCTD3 ARSG FBRS ZFX FOXP1 CELSR1 POLR1D FOXC1 PIP4K2A PDZRN3 MLKL LIG4 CHST15 ADAMTS12 BNIP5 TCF23 FXR1 KCNV1 STS OSTN RPL9 MLN KPNA2 KNOP1 B3GNT3 RWDD4 ANGPTL4 LRP5 SH3BGR NEFH CLMP GDF6 PHF21B SMARCA4 RERG KCNJ10 NFRKB TMSB4X ATP13A2 RPS6KB2 BMPR1B CWC22 TNR STAT3 GABRR2 SH2D4B RAB35 SEPTIN5 RAB11FIP3 AKR1B1 BMP2K RHOBTB1 CYP17A1 FAM13C PTPRG FSCB ATP8B1 EFCAB5 APOD LDAF1 CDH20 PRKCZ GSE1 KLF3 FZD8 ELP3 FRMD4A CALCR SYNJ2 SLC35D4 GOPC CEACAM16 SLC22A11 SORCS1 ZXDC GPR68 ABAT DYRK2 SCN8A PADI4 TANK MSRB2 ATP11B THSD7A ECE1 FGD2 TPCN2 ZSWIM6 RAB17 PLCL2 TJP2 NCAM2 TRDN TXNRD1 RAD51C C9orf57 SLC25A28 SSPN AHCYL1 DCDC1 FOXO3 IER3 SALL1 LYRM2 SLC66A2 CITED1 TXN RAP1A ATP1B1 LPP ATP2C2 ALDH3A2 PELP1 SIGLEC6 AP4E1 LHPP PDXDC1 BRI3 NMBR FZD2 TBC1D16 TIMP2 MCHR1 ALDH8A1 FKBP6 GINS2 SHB SRP72 CLMN LMX1A CPM FMN2 SHQ1 DPP9 MYC BLOC1S4 YWHAZ TMEM63A PXYLP1 PREP ACKR3 SH3BP4 SP1 SPATA18 INHBA NAV2 KALRN DYNLRB2 PDE8A SOX7 PTGDR SLC22A23 BCOR CCSAP FAM184B ABCC12 NPW EXD3 TOX2 DKK1 PLEKHG5 STIM2 CHGA RPA4 ADCYAP1 SEMA4B ST3GAL5 CCN6 PMAIP1 TMPRSS2 SLC3A2 UBE2T TBC1D1 TMPRSS3 SP3 REV1 JCAD SMPD3 SPDEF SPO11 DNAJC12 COMTD1 EYA4 METTL4 EBF1 RAI14 BCL11B MAP3K7 CYRIA CRADD CDK17 OLFML3 SEC16B CMC1 RAI2 SYT13 KRT13 GPR19 MITF PARD3 FGFBP2 HBM ANKRD55 USP31 ANKH SCGB1D2 MACIR NRCAM KANK1 CXADR IGSF3 PGRMC2 BARX1 NEDD4 MRPS10 KIFC3 CCND1 COL23A1 ONECUT3 SLC47A1 TET2 ERCC4 ASCL1 VAMP3 PGLYRP2 KIAA1549 PARP11 MB SIAH1 TMEM131 TMEM250 DHX35 SUSD2 STARD13 CADM1 MAP3K14 HEXD CABP5 AGAP1 GALNT17 MACF1 NCCRP1 TBC1D9 HID1 AP1S3 BACH1 TMEM25 HERPUD1 SLC12A7 SALL4 TSPAN14 RPS6KA1 TMIGD3 ARHGEF39 SEC22C PLEC CHST12 RARA SERTM1 ALDOA ARHGAP29 IRF8 PLIN5 CNTNAP5 TRMU BIK HK2 CSRNP1 LRP1B TACR2 NOX3 FAT1 IMPA2 ETV3 ERN2 FAHD1 IL17REL ZFHX3 INPP5D ABCA5 BACE1 CNOT6 SLC20A2 ZSWIM7 RSPO1 HMGN5 ESYT3 METTL18 EIF1B COL14A1 SPANXN4 SLC25A1 SLC7A13 C1QTNF6 GMDS ZNF552 TACC1 NXPH2 DEF6 CLDN14 CCL24 ARID3B UTP18 SYTL4 PKD2L2 CRAMP1 CACFD1 TTLL6 S100A7 TNK2 PRDX4 GET4 BDKRB2 BAIAP2L1 FOXG1 SCNN1G FXYD3 KRT19 CNBD1 INPP4B PCMTD2 RAB36 CASZ1 NRIP1 FOXN3 BRF2 CDC42EP4 CDON STOML3 QDPR PTPRU SPP2 APRT TK2 KLHDC4 GASK1B ZNF185 ZBTB7B PPP1R3B LRTM2 P2RY2 DHX40 EDEM1 NOS1 BTBD9 CD22 DSP GIPR BCAR1 PDE8B RTL6 RCC1 TWSG1 CRACR2A MS4A8 TTBK1 TNFSF18 SIPA1L2 TNNT2 RASA3 ZFP36L2 LAMP1 FRS3 LRFN3 CCDC170 PPP1R12B SC5D LRFN5 CCDC171 RORA ABHD2 IGF1 TST PPP1R36 KAZN ECHDC3 NARS2 CDHR3 FBLN1 FGF10 CFD PRSS23 ATP1A2 STEAP4 CDH10 NDRG1 EGR3 GDF1 ABCB1 KCTD15 ZNF629 PPP2R2C FGFR4 ZNF92 C6orf132 METTL14 DUSP1 AMFR ZNF273 ZNF710 USP18 DGKD GPR37 SPOUT1 OR2A5 PRH2 TRIT1 SHH TMEM164 DNAJA1 DCSTAMP POT1 THRAP3 SERGEF UXS1 TTBK2 SLITRK6 UBE4B MEGF6 PLXNB2 WWP1 PVRIG TMEM186 RGS22 TJP3 HDDC2 BSG C10orf71 PPM1B ZDHHC7 MYLK RGS8 MTERF2 JMY CCR7 NCOA3 LHX4 SLC7A9 ZNF703 C12orf42 RAD51B SNCAIP ADCY9 PLD6 LDLRAP1 ARID5B EIPR1 ZNF823 MOB2 RIOK3 FOSL2 KDM4B TMEM184C MSX1 AKR1E2 SPOCD1 TMEM115 KAZALD1 TLE1 CHGB IGSF5 ACTBL2 COQ2 TFAP2C TSNARE1 HS3ST5 EFNA5 LCORL CYB561 METTL6 GRHL2 TANC1 CAPZB TAF1B NKD2 OPHN1 ACSM5 DDA1 SMIM24 ENPP1 IGSF11 GLIS1 PPP6R3 PPEF2 SEC24D MC1R AMN SLC2A8 LSAMP TTC39A ADAM12 NFKBIZ ARL5B BANK1 HKDC1 PTP4A2 STC2 FAM110B GRIK2 NKX2-3 MAP3K9 ZHX2 CISH LAMC2 KCNAB2 CTBP2 SLC2A1 ERN1 TNS1 PPFIA4 EIF4H ASPRV1 PSMD1 SETD4 ZC3H4 ABCG8 TP63 NLGN4X ACOX3 BMPER HAS2 ABHD12 PFDN4 PEDS1 PLXNC1 PRDM16 LHFPL7 TARS1 CASP7 KLF9 TRPS1 WAS TSPAN5 GPAT3 SNX10 RGS9 TGM3 ETS1 MBOAT1 SLC25A24 HDLBP ASAP1 CHSY3 ERICH1 ZNF175 TUBA3E PGS1 NMNAT2 MSI2 NFE2L1 TACR1 C1orf162 TCEANC C6orf118 PRKAR2B MRPS18A PDAP1 MDGA1 PARM1 IRX4 PDE4DIP MLLT1 ST3GAL1 STOX1 RMI1 SPATA12 HSPH1 EMP2 CFL2 CBX4 CERS6 ULK1 PLSCR2 ATF7IP2 CD7 CACNG4 VEGFA SP140L ADRB1 ADPRHL1 SLC39A10 SOX2 SNX33 ZNF462 PCBP3 DAB2 CNGB1 GALNT15 B3GALT2 PRMT7 PGBD5 GOLM1 ASAH2 KLF6 PELO RAB40C HEMK2 RPL38 PTGS2 SH3RF2 CYP2A13 GNRH1 KIF4B AFAP1L2 CYP46A1 KLF4 MUC2 DTWD1 ARMCX4 SCNN1A PITX1 FSIP2 CCDC124 CLDN5 DYNAP ACOX2 AKR1C3 ZFP36L1 POMT2 LRATD1 AREG AVPR1A IGF1R SPRY2 BRINP1 COPS8 KCNE4 ARHGEF26 ABCC3 AP2A2 EDN2 CLINT1 CADPS2 TM7SF2 OSGIN1 FAM25A INPP5F PAQR5 NENF MREG RUBCNL AMTN DNAI7 CNIH3 MCF2L ADAM7 CCDC88C FANK1 CAPN9 MACO1 GRIK4 SLC7A5 GAS7 FSTL5 PKIB H3-5 PHACTR3 GLUD2 RBX1 ZNF346 NHS DNAJC5B SMIM29 RAB20 TOM1L2 ZNHIT6 SATB2 ENPP4 DACH2 RETREG1 GLRA1 RAB40A SNAPC3 YIPF5 SLC34A2 TBX5 KCNIP4 ZNF630 IRX3 MYB ADGRL2 CLIP1 ETAA1 HAPSTR1 DMAC2L SBSPON SMAD7 SOX5 TPD52L2 DNAJB1 TRIM63 IL21R CEP162 SASH3 TPRG1 FABP6 DUSP10 CDH9 RASAL1 XIAP PIEZO2 FNIP2 PLAC9 DIPK2A WASF2 PDLIM2 CLEC3A CDYL KLF16 RELL1 RAI1 PPP1R37 TACR3 MYBL2 SLC35A1 LHFPL3 SCN7A SLC36A3 EZR ATXN7 VCAN STN1 STRADA FNDC1 IMPDH1 JARID2 PABPC3 CNDP1 IFFO2 KRT8 CNTROB NTRK2 LRIG1 EGFL8 FDX1 TCIM CASQ2 CRPPA MN1 PRDM1 FLNB TSC22D2 TBC1D14 MRFAP1 GSTM5 CEP135 CEBPB MPPED1 LSM3 PRKCD DNAJC15 ISLR UGT3A2 RUNX1 GALNT5 TENM4 CTSH RIPOR3 LIMD2 OTULINL RPLP1 ETNK2 LRRC31 NNMT CHAD NEURL1 SLC45A1 HS3ST3A1 PLXNA1 OR13H1 KLF7 TMOD3 SPOPL RXRA CEBPA TSSC4 PADI3 PTMA RAPGEF2 FRG1 MECOM PTPRO B3GALNT1 TIPE3 HES1 SDCBP2 NUCB2 CTTNBP2 POU6F1 CXCR4 RGS12 NCOR2 PPP1R14D USP38 DNER ABCC6 KPNA7 PRKAB1 CYYR1 CT83 CCDC74A SLC35F6 ZNF860 AP3B1 MGAT5 SOX6 KPNA3 GPR6 LRCH1 EPB41L1 TAC4 ACTL8 ACBD5 DKK3 SOCS1 PRMT8 KIF26A NUP210L SNX30 METRNL NAV1 SULF2 PIK3R1 FST TSTD1 GPAM SEC14L6 FMN1 TBX2 EBF4 PAK1 GP2 UGT2B4 CD82 CDC14A TSPAN12 HMX3 SKA1 STK24 NAXD PREX1 FRY CTDSP2 FGF18 KCTD16 MARCHF10 TNFSF11 APOC3 NPR3 VXN ESRRG CXXC5 PLAAT3 HABP2 SLC17A9 GCFC2 CSTPP1 IPO5 TAF8 STRA6 MEAK7 KITLG SPOCK2 SYT6 FYB2 ADGRE3 IRX1 DCN LYPD6B NAT2 SCIN FOXP4 PGAP6 BTD MTA3 SPTLC3 THBS1 SEC14L5 KBTBD11 TEX47 SLC5A5 NINL TNKS2 SBNO2 TESPA1 TDRD9 ECH1 GSTK1 IMMP2L CAPN13 ROBO1 SUCO PXDN CDH23 TLN2 CYP4F2 ITM2A WWOX FYCO1 DYM SACK1A CTSL MPP7 ID1 DYSF MAPKAPK5 FGF12 MYOG CALM2 FMO1 LETM1 SNTG2 BCAN FBXO33 ATF3 PACS1 PODXL ATP6AP2 ARAP2 UBE2QL1 LRMDA WDR72 MAP3K8 IGFN1 RBPMS FSIP1 XRCC2 MYLIP LITAF MSRA ARHGEF16 GSK3B SCRN1 NAT9 TPM1 PLCD3 HS6ST1 AKNA SLC9A4 ARF4 NSMF MTURN ADCY1 PTPRN2 NKX2-2 DCLK2 ALS2CL SIDT2 SPINK2 MIDN NOSIP INTS14 COLEC12 CCDC70 TRPM1 RET SCARB1 BANP TNFSF8 SACS TMEM106C SKIL TMEM92 TCP11L2 LHX5 ICA1 TMEM135 DNAJB6 STMND1 SHROOM2 SWI5 PRDM6 WDR93 SEC61A1 DRC8 MAP1LC3B PRKCA LDLRAD4 CLIC5 PPP2R5E NTF3 GPD2 COXFA4 IGFBP3 TEAD1 DRD1 MYO18A RCAN1 NEB ATP1A1 GHITM PTGES TENT4B FGFR2 FAM184A FAM47C ANKRD40 KRT82 EFHD2 ITGB5 KIF26B COL21A1 NR5A2 HGFAC GGACT FAM204A ENOPH1 RAPGEF5 FGF1 GCNT2 PTHLH INHBB SLC9A8 LY6H SLC22A16 CPEB4 CLPSL2 CHAC1 NRP1 SEPTIN9 XBP1 PHACTR1 GOLGA7 SH3PXD2A SALL3 DDX55 FAM53B ACTL7B FAM194C MVB12B GNG4 MARCKSL1 CCDC85A NADK HUNK AXIN2 PRKCE SFRP1 MYL10 ARHGAP12 SPINK8 EPHA1 MISP SMPD2 FAM234B SCGB3A1 PIGZ ZCCHC2 EPAS1 MAN1C1 ID2 SMU1 PPTC7 SPMIP3 BCL9L TXNDC2 SELENOP SELENON LMOD1 TLE4 KCNQ1 ZNRF1 USP7 F13A1 OGFRL1 RBM43 TFF3 BRF1 CABLES1 ASAP2 PRLHR UPK3A TUBGCP3 OR10H4 WASF3 TBX3 MBD6 ARHGEF10L TAF2 RAG2 MTDH EIF2AK4 CRTC3 DNAH17 LRRTM3 HIVEP3 LPCAT1 TULP4 PLAC1 ZNF217 HAAO ADGRG2 CLXN RAF1 LHX3 CLTB SEC14L1 EPS15 TMEM64 RAPGEF3 RTN4RL1 LUZP2 LYN CBX7 SDK2 ANKRD46 UBE2G2 DUSP16 FHL2 SMURF2 GADD45B CPNE7 SERPINA3 EXT1 GAPVD1 MAFB DNAL4 CLDN23 MUC16 NR2F2 CC2D2A CFAP20DC KRT85 TSC22D3 STAG1 BARHL1 TCP11 KCNG4 KLRC3 CBFA2T3 LCOR POU5F1B ZSCAN2 UQCC4 SLCO4A1 CLSTN2 FAM171A1 TENT4A KIFC1 MDGA2 SDR9C7 KCNH1 ZNF3 CACNA1I LPAR3 SLC50A1 RAB4A MAP3K4 SPATA2 TRAF3 FANCE RILPL1 RNF34 TMEM268 MBP BICD1 USP25 KCNH5 CA14 RCN1 GSR LRFN2 SULT1C2 MED16 CHD6 ZPLD1 ACAD8 CIMIP1 SUSD1 ZBTB7A RLN2 GABBR2 RFTN1 APPBP2 SLC6A6 CENPF VOPP1 SPOCK1 CIB1 KATNIP BMP7 TXNDC5 TRIM71 NFIC CD44 ZNF648 GPR78 GP1BB PIM3 GAMT CDK5RAP2 BIN1 CREB1 ABTB3 SAT1 TIMP3 APCDD1 MPHOSPH8 MFF CCDC112 THBS2 DEGS1 NR0B2 NHSL3 NQO1 FOLR1 MKI67 TOB1 ACOT1 TLE3 HYCC1 FADD LTBP1 PTGFRN RGS18 OSBPL3 CCNP SYNDIG1 EPS8 IRF2BPL MEIS1 SEMA3G KRTAP5-11 GLUL ANOS1 UVSSA ABCB8 PDPN QSOX2 BCAT2 NANOS1 GREM2 SLC2A7 FER1L6 RHOH SIM1 ZWINT SLC7A2 ASCC1 CNKSR3 ADGRB3 TPRA1 TSHZ2 ZBTB4 TNFAIP8 EDN1 IL2 IRX6 CD83 HPN SHROOM1 KCNC1 PARD6B CTAGE1 NEDD1 CPQ FOXK2 ZNF827 PCDH7 PLXNA4 SVEP1 PDLIM3 SPOCK3 SBK1 MRGPRD CILP2 GRIA3 MCM3AP LRIG3 RCC2 SGCA MGST2 SLC24A3 KLHL4 KLK14 SPEG BCAR3 VWA3B PRPS1 SLC35C1 NTN1 TENM2 ARHGAP24 WNT4 RMND5B LBR SLFN5 NALF1 TCF3 AR CCR6 GPR26 ADGRL3 COG1 PRKAG2 CDK1 KIAA1191 COL5A1 EXOC3L4 GREB1L ELFN1 SMS MAGEE1 KDM4A TUBA1C PXDNL KLHL29 TTR CORO1C AFF3 LIPC GPAT4 RND3 PPP6R1 FBRSL1 SCNN1B AKAP6 GAB2 HSH2D TJAP1 XPA CEP295 ITIH6 NTPCR GNA14 ZNG1A PRKCH CYB5A ADRA2A HOXB1 TFAM CACNA1D BUD13 RDX ZMIZ1 ROBO2 PLEKHH1 ARHGEF4 DCAF4L2 NCMAP CHN1 ANO6 SCARA5 FLRT2 CDX2 ATOH8 MANEA DLX4 LTK TPRKB EDN3 LGALS9 VPS37C CDC25B ENKUR COMP PSCA CRIP1 LHCGR MEP1A IGFBPL1 KDF1 OR1M1 CDH11 ASB13 POLE4 TBC1D21 CHKA HSPB1 GPC6 SMYD3 TNFRSF10D RNF32 DNAAF6 LRRTM4 SASH1 EVL PIP KYAT1 TPM4 GLDC IRF2BP1 PPFIA1 POP4 WIPI1 MAPKAP1 AQP7 ATP11A TNIP2 BCKDHB WWC3 AZIN1 SCEL RD3 GBE1 SVIL GCOM1 ICOS PITPNM2 UBE2F RASSF3 DMP1 CA12 CLVS2 RHOU TBCA TFDP1 SLC2A10 GINS3 PLA2G4A CELA2B P2RX4 ADAMTS18 RNF152 OSBPL2 LASP1 LPAR1 SLC29A3 NMUR2 GRM7 SEMA4G MCFD2 WDFY2 HIPK2 PPARGC1A EMCN GUCA2B DLG5 MUC6 PLG SERPINA5 PGRMC1 TMEM185B CLMB ID4 NPSR1 MRPL42 SLC13A2 XYLT1 PRG4 CTCF CDH1 PGR SYNPR PTPN1 CX3CL1 CHAC2 RAB11FIP1 USP12 SYNE1 KRT80 FGF3 IRS2 PDE5A AMZ1 SPRED2 PTGR2 ATP9A ADRM1 RTN4IP1 ANXA3 ST3GAL4 OSMR PLEKHA7 TNFRSF19 DCAF10 PDHA2 FOS C1orf21 NMD3 DAGLA ID3 EYA2 ZNF804B ARHGEF18 KCNK5 NHERF2 PAK4 CRISPLD2 FSD1L FBXW8 DAD1 DHCR24 DPY19L2 KCNK3 MPPED2 CYSLTR2 AK3 MACC1 RPS6KC1 VAPA CRMP1 SNRNP48 NRARP MAPKAPK2 CD300LF DAB2IP NEDD9 FGD1 MAB21L4 IVD LRRN3 SERPINF2 BMAL1 SLC19A1 GJB6 BNC2 PSMG4 MAPK13 NEDD4L IL6ST TIAM1 PKNOX2 LIMCH1 AKTIP MTERF1 SPINK4 SLC4A5 ZIC3 MIDEAS VDAC1 EEIG2

Column: 12864_2014_6197_MOESM8_ESM.xlsx-FoxA1_ER-Gene_Name
Genes (1646): GINS2 PPP2R2C ADAM12 NKD2 KIF26B FOXP4 TPM4 FBXO38 TRIT1 DCLK2 WDFY2 GNG4 TBC1D10A RARA TMSB4X MYLK KCTD3 RERG ATP2C2 ARL5B STS XIAP IMPDH1 ALS2CL ASCC1 KLF9 RORA CTCF CAMK1G FNDC1 CIMIP1 NRARP SYNE1 CCND1 SLC7A9 REV1 CADM1 MPRIP MYO18A LRIG3 ASPRV1 PPP1R3B TLN2 RILPL1 TFAP2C CDK5RAP2 STARD13 PLSCR2 YWHAZ TBC1D14 GOLM1 ASAP1 ANOS1 FSCB CAPN9 CBX7 MRPL42 MS4A8 CABP5 BMP7 CFL2 WIPI1 GPR26 MTERF1 SLC4A5 FOXC1 EPHA1 AKR1E2 RAB35 LIG4 RAB38 TEAD1 ROBO1 TNKS2 KCTD16 RET RGS12 CA12 PTPRG TRMU BRF2 SLC25A28 INPP5D ARSG SLC3A2 MLN FKBP6 MAPKAPK2 FLRT2 PKD2L2 LCORL MRGPRD CNBD1 COQ2 ADGRL3 SLC2A1 SCN8A DNAAF6 SLC47A1 NKX2-2 SPATS1 TBKBP1 MN1 AP1S3 COL14A1 EDN3 CLMB GREM2 ROBO2 IPO5 ATF3 SEC14L6 DIPK2A WAS CA14 KLF4 RAPGEF5 GUCA2B ZNF3 LRTM2 DACH2 MSI2 DCAF10 PCDH7 LYPD6B GAB2 BICD1 RAB17 CCR7 GLUD2 GPC6 EXOC3L4 ETNK2 ABHD2 KAZN ASAH2 BTBD9 TRPM1 SMYD3 CLDN14 KRT82 HUNK MTERF2 ZNF827 XYLT1 LASP1 MREG NHERF2 CDH23 FAT1 FGFR2 MEP1A STEAP4 CLMP COXFA4 SCGB1D2 DAB2IP CNGB1 CHAC2 LUZP2 TNIP2 RPS6KA6 ATP1A1 TSPAN12 HSPH1 MBP BACH1 CHN2 POU5F1B SMOX PLG PARD6B SRSF5 CITED1 IGFBP3 MYOG SPDEF HSPB1 MCFD2 PRMT8 PCDH20 CCDC177 CORO1C KDM4A PHACTR1 FAM171A1 STRADA BUD13 B3GALT2 IRF2BPL PELP1 SLC25A1 SLC50A1 GNA14 LBR CRISPLD2 MPPED1 MSMB GRIK4 KATNIP GSE1 KRT80 NAV2 GSTM5 AKTIP LMX1A KCNH7 MOB2 OR1M1 IVD HK2 FSIP2 SASH3 H3-5 FAM13C MYH9 SORCS2 MAPK13 IL2 SMS SULT1C2 SEMA4B RAPGEF3 RETREG1 TXNRD1 PRDX4 MTA3 NFKBIZ SLC17A9 VEGFA RCN1 MACIR HK3 TGM3 GOLGA7 PITPNM2 AKR1C3 OSMR UQCC4 C1orf159 IRX6 ZSWIM6 CHGA FYB2 ATP8B1 IGFN1 PCBP3 UBE2T ZNF804B ELAVL3 RAP1A ZXDC ZFP36L1 PODXL RELL1 PIM3 MSX1 ACTL7B PAQR5 NDRG1 MRPS10 NRIP1 PDZRN3 CLVS2 JARID2 ZIC3 MACF1 CLSTN2 CYYR1 PRLHR GCNT2 MED16 MIDEAS BNIP5 SLC36A3 KLK14 RASSF3 GADD45B SLC35D4 KIAA1549 CTTNBP2 WDR72 SFRP1 NANOS1 NFATC1 AR DNAH17 PLEKHG5 ONECUT3 SLC35A1 MGAT4C IRX3 SPRED2 ELOVL3 NALF1 ARID3B MAP1LC3B UBE2NL TLE4 KCNMA1 UGT2B4 SCRN1 LY6H MUC5B NXPH2 SIM1 RFLNA MPP7 NMNAT2 FAM204A NCOR2 RBM43 DYNAP TTBK1 AQP7 PELO TRDN RTN4IP1 MAN1C1 TUBGCP3 FGD2 C1orf21 ISLR VAPA UBE2F FMN1 LRRC31 FRS3 NPR3 PRDM6 SLC45A1 KCTD15 CHST8 UNG THRAP3 TAT DDX55 DNAL4 SYNDIG1 DNAJB6 C14orf132 IGSF5 RTN4RL1 OSBPL3 EMP2 COL23A1 CDH11 POLR2J3 SCIN SERTM1 RAB11FIP1 TJAP1 JCAD SLC5A5 CCSAP SHH PRKCA CSRNP1 CCDC88C SLC2A10 HDLBP SOX2 SBK1 CACFD1 PLCD3 SLITRK6 S100A7 CLXN TMEM106C CASQ2 ENKUR MRFAP1 ID2 SULF2 MRPS18A FGFR4 IGSF11 IRF2BP1 TIMP3 TCIM ATP1B1 HAAO SCARB1 SLC43A2 DYSF NUCB2 CCNP SYT6 DUSP16 TMEM268 FAM234B OGFRL1 MAP3K14 LCOR KCNJ10 ICA1 PMAIP1 ZNF630 DDA1 DHX40 SDCBP2 LINGO1 KLF7 RAB20 FRMD4A CYSLTR2 LHCGR PRKCD ADRB1 SEMA5B TFF3 PTPRN2 PTPRO UHRF1 SLC22A23 F13A1 CCL24 TAF2 FASLG UBE2G2 SEMA3G DGKD ATP11B CD82 EFHD2 ETAA1 ANXA3 MYC ACOT1 POT1 ZNG1A RFTN1 TBC1D9 TACR3 METTL6 CCR6 EPS8 FLNB BCAT2 CDH2 CISH AMOTL2 TBX5 CDX2 PDHA2 PHF21B ZNF185 KLF3 PPP1R37 SH2D4B ITGB5 WNT4 CXCR4 ATOH8 LHFPL7 EIF2AK4 ENOPH1 SPTLC3 CX3CL1 GPAT4 HGFAC RUBCNL ANKRD55 NR2F2 DCAF4L2 P2RX4 GABBR2 FSTL5 KCNG4 ARHGEF10L FOXK2 TARP ZWINT GRIA3 PPTC7 SDC1 BIK EPAS1 TFPI2 IER3 DPP9 PTPN1 PPP6R2 UGDH CALM2 RAB44 ADCY9 CYB561 LTK DEF6 FOLR1 CPNE2 HMX3 CWC22 NR1D1 MYBL2 ARF4 C20orf203 MUC6 INPP5F SLC35C1 TEX13A RCC1 BDKRB2 RBPMS DLX4 GALNT17 IMPA2 INPP4B SPINK2 PTGDR PLXNA1 NRCAM PTGS2 ACOX2 ARHGEF26 SH3BGR GINS3 ZFHX3 BACE1 TMEM186 CHN1 PSMD1 DYNLRB2 LYN TBX3 EBF4 NEDD9 TCP11 CPM FGD1 TRAPPC9 BIN1 ARID5B CDH1 TST CCDC171 SLC6A6 PABPC3 MC1R ATP2A3 LRRTM4 KIFC1 QDPR ZNF92 TMEM131 SIPA1L2 TENT4B SOCS1 RHOH PDE5A RPA4 ZNHIT6 PLAC1 SEC14L5 SSPN ABCA5 FMN2 USP12 ARHGEF39 BMP2K CRACR2A IL21R CCDC85A RPL9 BLOC1S4 MYLIP ATP13A2 SKA1 LHX5 ADRA2A DAGLA REPS2 EPS15 CNOT6 SCNN1B EFCAB5 ZNF710 BTD GREB1L FADD NUP210L MSRB2 ATXN7 NNMT PLXNB2 EFNA5 SELENOP TMPRSS3 BCL11B MYL10 SPATA2 SVEP1 ADAM7 PRKAR2B THSD7A ZNF629 KCNQ1 SLC7A2 COPS8 PPIF NEDD4L CYRIA LGALS9 ARHGEF4 UBE4B SASH1 CRPPA CTAGE1 NEFH PIP SMIM24 SCNN1G PKIB DSP PRH1 FOXG1 KLHL4 CDC42EP4 HKDC1 CNGA3 ZBTB4 TRIM63 GALNT15 SPATA18 TPM1 SNX10 RASA3 PAK4 PPP6R3 RAB36 TENT4A BMPR1B EIF1B AKR1B1 SOX6 SALL4 ID3 CEP135 EMCN POLR1D EBF1 DCN HS3ST3A1 SNCAIP SYTL4 TOB1 CEBPA RGS18 CACNA2D3 ADAMTS18 ACTBL2 CCN6 NBPF1 CCDC74A PREP NARS2 GLDC GAMT SPATA12 EGFL8 CBX4 FAM47C TPCN2 MAFB TUBB8 HES1 CDH20 CACNG4 ARMCX4 DTWD1 SMU1 DYRK2 COMTD1 SWI5 RAPGEF2 NMD3 TTBK2 FZD2 SATB2 PARP11 PDLIM3 NAT9 MTURN PDLIM2 TENM2 USP18 KLF6 RGCC HMGN5 TPRG1 C1orf162 KLHDC4 SMPD2 LARP4B TNK2 MARCKSL1 ACKR3 ECHDC3 JADE1 RPL38 TMEM115 TANC1 EMC2 CC2D2A MANEA TBC1D16 RAF1 CACNA1I CFD NAT2 LRRN3 ACTL8 KIFC3 TNS1 DUSP1 POP4 AKAP6 SLC66A2 FSIP1 SPOCK2 CHD6 LRP5 PPARGC1A PRKAB1 ETV3 ST3GAL1 CLINT1 NFE2L1 RAB4A TM7SF2 GP2 TBC1D1 STAT3 APCDD1 PTGES FAM110B TNFRSF19 HAPSTR1 LDLRAP1 CHGB CLIP1 ACBD5 RWDD4 MCHR1 TNS3 FOSL2 MGAT5 CRAMP1 PRKCH PLAC9 ARHGAP12 RGS8 MBOAT1 PARM1 CHST15 MYB LRFN3 HPN KCNAB2 FAM53B HERPUD1 ZNF346 BRF1 PXDNL NLGN4X SIDT2 SEMA4G FZD8 ANKH UBE2QL1 CADPS2 TESPA1 MECOM KALRN PTGFRN ESRRG ABCC3 TMEM11 PHACTR3 CSTPP1 GBE1 LPAR1 ELFN1 ABAT FMO1 TXNDC2 THBS1 SETD4 TNFSF8 CEACAM16 GHITM ENPP1 SLC35F6 SMYD2 CENPF RNF152 LHX4 SNX30 TMEM185B PPM1B TANK RPS6KB2 SP140L SERPINF2 VWA3B ITM2A PLA2G4A SACK1A UVSSA TNFAIP8 TLE3 FBRS ZNF462 ZMYND8 SPANXN4 PCMTD2 C12orf42 KCNJ11 AGAP1 SPSB1 MEAK7 KLRC3 ASB13 GASK1B SLC9A8 PFDN4 C11orf91 ST3GAL4 XBP1 CHST12 TIPE3 GNRH1 RBL2 NEDD1 SERPINA3 MACC1 OSBPL2 SMARCA4 COMP POU6F1 RMI1 ANO6 MYO18B NCMAP SLC34A2 CDK17 FXR1 FOXN3 ICOS KCNK5 PITX1 SOX5 AREG SLC29A3 C6orf118 MDGA1 APRT GDF6 SHROOM1 RETREG3 PXYLP1 CDK1 CILP2 LRFN2 GET4 AZIN1 TUBA3E TSNARE1 SERGEF PHKB APOC3 STOX1 ZNF217 CNDP1 CALCR SACS SYT13 CRTC3 FAM184B LSAMP KCNK3 NTPCR HYCC1 MSRA A4GALT GSTK1 SH3BP4 FGF10 FABP6 AFAP1L2 SLC39A10 MAB21L4 SCARA5 VXN ANXA9 IL17REL DNER LTBP1 TWSG1 PGRMC2 KLF16 WASF2 IGF1 AP2A2 EPB41L1 MAP3K7 ADGRB3 INHBA PRKAG2 ICE1 TET2 RCAN1 LHX3 ZBTB7B ATF7IP2 TMEM92 MITF CNTROB CCDC112 ID1 CDH10 APPBP2 NFIC TMPRSS15 PSCA ZC3H4 LAMP1 RIPOR3 TSPAN5 PTEN GCFC2 HOXB1 TRIM71 LPP ABHD12 PIK3R1 MVB12B NTF3 PRKCZ FST LRP1B VPS37C DKK3 RPS6KA1 RNF32 EDEM1 TK2 ATP9A ZNF648 LDLRAD4 AK3 ADGRG2 FGF3 KITLG SKIL CBLB CDYL SBSPON GALNT5 SUCO RUNX1 RAB40C TSC22D3 DNAJC12 PDE8B FOXA1 HSH2D ARHGAP24 GAPVD1 NAXD NOSIP PLCL2 TBC1D21 CD44 TMEM161B CNTNAP5 RAB11FIP3 AVPR1A TTR PIP4K2A CYP2A13 SLC2A7 GPD2 MPPED2 TFDP1 FGF1 NHS RPS6KC1 HAO2 ERN1 DNAJC5B TAF8 PDAP1 ADCY1 PRDM16 IGSF3 DUSP10 GPR6 PDXDC1 RLN2 SERPINF1 FBXW8 CTDSP2 CD83 PAK1 SLFN5 MDGA2 MBTPS1 KRTAP5-11 SOX7 USP7 LIPC BNC2 TJP3 CD180 SP3 PLD6 ZBTB7A SERPINA5 KPNA3 YIPF5 ZHX2 SPINK8 CLEC3A SLC7A5 CCDC124 SNRNP48 MUC16 COL21A1 FHL2 PRAG1 KDM4B TDRD9 PPEF2 DKK1 MAP3K8 NCAM2 ZDHHC7 PYM1 BCKDHB ZNF823 SEC61A1 RTN1 LSM3 GPR37 TOX2 ZSWIM7 TCF23 PGR GMDS ERICH1 CDC25B PADI3 RPLP1 FAHD1 PPP1R12B TPRKB ABCC6 PPFIA4 MAP3K9 SIPA1L3 MGST2 LYRM2 GIPR B3GNT3 CLTB LRCH1 DNAJA1 PPP1R14D NOS1 DNAI7 TACR1 XRCC2 MIDN NTRK2 SEC24D PXDC1 CELSR1 LMOD1 RHOBTB1 GJB6 FDX1 SCEL AXIN2 METRNL TCF3 DRC8 TTLL6 PLEC RGS22 CREB1 AMZ1 NSMF CDH18 PRPS1 STIM2 ST3GAL5 FOXP1 P2RY2 STK24 TXNDC5 BCAN RNF34 ASAP2 FSD1L PLEKHH1 TMEM184C KCNC1 PKNOX2 CELA2B TCP11L2 SLC22A11 PREX1 CAPN13 GPR68 LRFN5 MAP3K4 ARRDC3 SPOCK1 PACS1 TP63 SPO11 ABCG8 TAC4 RAI14 EDN2 ACBD6 SH3PXD2A SLC12A7 SPRY2 GRM7 SNX33 SLC9A4 OSTN ZNF860 ALDH8A1 KRT13 KPNA2 TACR2 DMAC2L ATP6AP2 TRPS1 EIF4H INAVA CPNE7 ACAD8 TMEM135 POMT2 NEDD4 GLUL RIOK3 SGCA COLEC12 EZR KPNA7 LHPP MPHOSPH8 KCNF1 SALL3 MAGEE1 CYP17A1 PIEZO2 CBFA2T3 SLCO4A1 SPP2 BMAL1 CNKSR3 CEBPB TUBA1C C16orf95 WWC3 MAL STAG1 ADAMTS12 VDAC1 OTULINL CDC14A ERN2 LRIG1 VAMP3 PVRIG TULP4 CLDN2 NRP1 PGAP6 BANP KLHL29 MTDH HUS1B DHX35 SH3RF2 TNFSF11 TRAF3 PLXNC1 CCDC170 ADCYAP1 DHCR24 ADRA2C CHKA SC5D EYA4 TPD52L2 METTL14 ALDH3A2 TCEANC SCGB3A1 ESYT3 CABLES1 ADGRL2 PXDN HEMK2 HS3ST5 MBD6 SNAPC3 BAIAP2L1 CRADD PEDS1 OR10H4 ADORA3 IRX1 CEP295 C1QTNF6 AFF3 BMPER MEGF6 KRT19 LIMD2 PRMT7 HABP2 SPMIP3 NMBR WDR93 TMEM25 STOML3 NADK RAD51B FOS RND3 PSMG4 RGS9 SGMS1 SMPD3 SCNN1A KDF1 GSR CCDC70 SALL1 CXADR PDE8A RMND5B LRATD1 ARHGEF18 NEURL1 TMEM108 NR0B2 APOD BCOR FBRSL1 SPOUT1 RCC2 ASCL1 MCF2L CEP162 SHB SMURF2 SBNO2 TNFRSF10D BRI3 PARD3 EDN1 TIAM1 SIAH1 METTL18 PTGR2 ADRM1 FGF12 HID1 CD7 KCNE4 FGF18 TBX2 SEC16B SMAD7 DCDC1 NQO1 KNOP1 FOXO3 EEIG2 ALDOA CMC1 SLC22A16 CYP4F2 AMTN COL5A1 ABCB8 GPAM GATA3 PLXNA4 ANKRD40CL CLDN23 BARX1 NHSL3 B3GALNT1 PRG4 PRSS23 CD22 GRHL2 RXRA GRAMD2A BCAR1 ZNRF1 ZNF703 CT83 THBS2 NCOA4 MEIS1 C3orf49 NPW CRMP1 GP1BB SCN7A GGACT STC2 MFF SHROOM2 USP32 UPK3A CYB5A RAB40A ADPRHL1 CPEB4 CASZ1 USP31 PIGZ LPAR3 TNNT2 PGS1 DEGS1 GPR78 KRT8 ACOX3 FRY ABCB1 DRD1 SEC14L1 CPQ HBM NAV1 TSHZ2 SVIL PTHLH PRELID2 KYAT1 SUSD1 CFAP20DC NMUR2 ZMIZ1 TMEM63A ALCAM FBLN1 PRH2 GLIS1 ULK1 MAPKAPK5 CLIC5 ZSCAN2 PLIN5 HDDC2 HEXD LDAF1 WWP1 LAMC2 PRDM1 C10orf71 SLC24A3 SLC20A2 GPR19 PLAAT3 SDR9C7 TSTD1 AP3B1 IFFO2 ABTB3 TNR ARHGEF16 SLC7A13 PGLYRP2 FGFBP2 FAM25A PADI4 PPP2R5E SHQ1 IRS2 PPP6R1 CNIH3 RBM47 PDPN C5AR2 KIF26A TBCA RREB1 CHAD PDE4DIP MLLT1 CTBP2 KAZALD1 ETS1 GRIK2 USP38 ACSM5 BANK1 NEB SORCS1 GDF1 CD300LF GLRA1 CDHR3 PPP1R36 RDX ABCC12 GCOM1 EXT1 SNTG2 AMN STRA6 ECE1 RAI1 TMOD3 FAM184A C6orf132 SPOPL ABCG2 BCAR3 GSK3B TMEM250 CIB1 BSG SRP72 TNFSF18 FBXO33 ELP3 ASCC2 AHCYL1 SELENON PGBD5 HAS2 MAPKAP1 OR13H1 DAD1 INTS14 EGR3 LHFPL3 SYNJ2 SLC19A1 METTL4 NCOA3 STN1 NCCRP1 VOPP1 TTC39A GOPC TSSC4 WWOX FANCE IGF1R KCNIP4 CASP7 IRX4 SPEG HSF1 MUC2 TOM1L2 ARHGAP29 HIPK2 UXS1 PALM2AKAP2 ZCCHC2 OSGIN1 MISP PTPRU LITAF HIVEP3 CLPSL2 TEX47 TSPAN14 ZFP36L2 EDC4 CERS6 TMEM64 SPOCD1 SLC2A8 IL6ST NOX3 VCAN CTSL PPFIA1 MACO1 INHBB UGT3A2 JMY CHSY3 BCL9L ERCC4 MYO5C NUDT18 SLC13A2 ATP1A2 CYP46A1 ID4 MARCKS KCNH1 IMMP2L GAS7 LETM1 RD3 AKNA ANGPTL4 RTL6 SPOCK3 EIPR1 FANK1 TPRA1 SPINK4 TSC22D2 KCNV1 DYM ITIH6 FAM194C ZFX KRT85 MCM3AP FER1L6 SLC25A24 LIMCH1 PTP4A2 ZNF273 CACNA1D PGRMC1 ADGRE3 TJP2 AMFR IRF8 ENPP4 CLDN5 RAG2 PLEKHA7 TXN TARS1 TENM4 RAD51C ZNF552 XPA LRRTM3 KANK1 CLMN BARHL1 KBTBD11 TIMP2 AP4E1 OLFML3 DNAJC15 CRIP1 QSOX2 TMEM164 ERRFI1 MB MLKL DNAJB1 TFAM DPY19L2 SIGLEC6 NENF CTSH CAMTA1 TMPRSS2 RAI2 MKI67 EYA2 TAF1B RBX1 SEC22C SDK2 LRMDA FREM1 SPINT4 TLE1 SUSD2 PGAP2 USP25 ZNF175 NKX2-3 IGFBPL1 OR2A5 LPCAT1 RHOU KIF4B NPSR1 EVL COG1 GABRR2 EXD3 KCNH5 FNIP2 NTN1 KIAA1191 NINL ARAP2 SP1 RASAL1 SAT1 BOD1L2 FRG1 CAPZB C9orf57 RSPO1 TACC1 DMP1 CHAC1 ATP11A RAP1GAP WASF3 NFRKB CDON FYCO1 NR5A2 HS6ST1 SYNPR AHR DAB2 PTMA ANKRD40 ECH1 ZPLD1 MBNL2 CDH9 DCSTAMP POLE4 CXXC5 OPHN1 ANKRD46 PRKCE FXYD3 DLG5 UTP18 SMIM29
